Paper: PMC10154523
Gene lists read by software from the paper's tables and supplementary files (Rummagene). Names were converted to human gene symbols, whatever the organism studied; row order is not kept.

Column: Table2.XLSX-STRING-UNC79
Caption: Click here for additional data file
Genes (49): ANO3 BTBD8 C2CD4A C5orf47 CACNA1A CACNA1B CACNA1D CACNA2D1 CACNA2D3 CACNB2 CACNB4 CALM1 CALM2 CALM3 CASR CDH8 CHRM3 FBXL13 FGF14 FRRS1 GREB1L ITSN2 KCNK3 KCNMA1 KCTD3 LGI2 MAGEA6 NALF1 NALF2 NAV2 NTS OR4B1 OR4X2 SCN1A SCN2A SCN2B SCN3B SCN5A SCN9A SIK2 SIK3 TAC1 TACR1 TLN1 TLN2 UNC80 WDR64 ZIM2 ZYG11B

Column: Table2.XLSX-GeneMANIA-UNC80
Caption: Click here for additional data file
Genes (19): BLTP1 CADM4 CHRM3 GALR1 GBX2 KCNF1 KCNG4 KCNQ4 KCNV2 LRRC4B MUC12 PCDHGB1 PRSS12 PRSS22 PSMD11 RGS11 TPR UNC79 ZNF322
